Paper: PMC4962367
Gene lists read by software from the paper's tables and supplementary files (Rummagene). Names were converted to human gene symbols, whatever the organism studied; row order is not kept.

Column: 12885_2016_Article_2601.nxml--Evaluation
Caption: the treatment course, but only for six proteins (ADIPOQ, ANG, IL6ST, LCN2, MMP9, and TNFRSF**1**)  Significantly altered serum proteins in study patientsGRNIGF2IGFBP7IL1RAPL2IL22IL6STLIFRMMP2NGFBNTF4RARRES2SIGLEC9SLC2A2THBS4TNFRSF11BPDGFAS100A12TMEFF2
Genes (19): ACVR1, BMPR1A, CCL1, CCL11, CCL22, CCR6, CD14, CHRDL2, CSF1, CXCL2, EGFR, ERBB2, FGF13, FLT3LG, GCG, GRN, IGF2, IGFBP2, LTBP1

Column: 12885_2016_Article_2601.nxml--Unnamed_4
Genes (20): IGFBP3, IGFBP7, IL1RAPL2, IL27, LBP, LEPR, PDGFA, PDGFB, PF4, PLAU, PPBP, RARRES2, RELT, S100A12, SAA1, SIGLEC5, SIGLEC9, SLC2A2, TGFBR1, THBS4

Column: 12885_2016_Article_2601.nxml--Unnamed_6
Genes (16): ANGPT2, BDNF, BMPR1A, CCL11, CCR6, CD14, CHRDL2, CSF1, CTF1, CXCR1, CXCR5, CXCR6, ERBB2, ERBB4, FGF13, FLT3LG

Column: 12885_2016_Article_2601.nxml--Unnamed_8
Genes (16): GRN, IGF2, IGFBP7, IL1RAPL2, IL22, LIFR, MMP2, NGF, NTF4, PDGFA, RARRES2, S100A12, SIGLEC9, SLC2A2, THBS4, TMEFF2
